Paper: PMC11799963
Source: Rummagene, which extracts columns of genes from supplementary tables. Genes are given as human symbols even where the study used another organism, and not in the table's order.

Column: mmc1.xlsx-Mutation-Unnamed_1
Genes (26): STK11, MSH3, ARID1B, FANCA, PIK3CA, NOTCH4, PPM1D, HRAS, CDKN2C, FAT1, MED12, CDH1, NF1, TET2, CARD11, BCOR, PIK3R1, BAP1, TP53, BRIP1, MEN1, TSC2, BRCA2, ATRX, CDKN2A, GATA3

Column: mmc1.xlsx-CNA-Unnamed_1
Genes (28): MDM2, RPS6KB1, CCND1, KDM5A, PDGFRA, ALK, RICTOR, MYCN, FGF3, HGF, KIT, KRAS, CCND3, MYC, FGF23, RAF1, FGF4, CDKN2B, FGF6, MDM4, CDK6, ERBB3, CCNE1, FGF10, FGF19, CDK4, FGFR3, CDKN2A

Column: mmc2.xlsx-Sheet1-Unnamed_6
Genes (15): ATM, PALB2, CDH1, MAP2K1, CHEK2, MSH6, BARD1, STAG2, TP53, HRAS, PIK3CA, TSC2, ERBB2, GNAQ, BRCA2

Column: mmc2.xlsx-Sheet2-Unnamed_1
Genes (11): CCND1, CCNE1, ERBB3, CCND2, CDK6, PDGFRA, KRAS, BRAF, KIT, CDK4, MDM2
